Source: Rummagene, which extracts columns of genes from supplementary tables. Genes are given as human symbols even where the study used another organism, and not in the table's order.

Genes (10): CA5A, COQ8A, GCH1, GOT2, NLRC4, PGM3, RAPSN, SLC19A3, SLC52A2, XIAP
Column: v1.xml-Table_III-Gene

Paper: PMC6037534
